Gene lists read by software from the paper's tables and supplementary files (Rummagene). Names were converted to human gene symbols, whatever the organism studied; row order is not kept.

Genes (7): ALDOA, BLCAP, EGFR, HYAL1, NBL1, PTPN3, STEAP2
Column: 1742-4682-9-44.pdf-15-Gene

Genes (9): EWSR1, FOLR1, IRAK3, MIA2, NUDCD1, PLS3, PMEPA1, PRAME, SHARPIN
Column: 1742-4682-9-44.pdf-16-MAGED2

Genes (9): ALOX15B, CKAP2, CSF1, ENOX2, MAGEB1, MUC1, RAET1E, TACSTD2, UQCC1
Column: 1742-4682-9-44.pdf-17-TNFSF13

Genes (9): CALM2, EMP2, FOLR2, NBR1, NRG1, SYTL2, TGM6, TMPRSS3, TPBG
Column: 1742-4682-9-44.pdf-18-Unnamed_0

Genes (7): BCAP31, CHST4, EBAG9, ILK, LIMS1, NACA, OCIAD1
Column: 1742-4682-9-44.pdf-19-Unnamed_0

Genes (43): ALDOA, ALOX15B, BCAP31, BLCAP, CALM2, CHST4, CKAP2, CSF1, EBAG9, EGFR, EMP2, ENOX2, EWSR1, FOLR1, FOLR2, HYAL1, ILK, IRAK3, LIMS1, MAGEB1, MAGED2, MIA2, MUC1, NACA, NBL1, NBR1, NRG1, NUDCD1, OCIAD1, PLS3, PMEPA1, PRAME, PTPN3, RAET1E, SHARPIN, STEAP2, SYTL2, TACSTD2, TGM6, TMPRSS3, TNFSF13, TPBG, UQCC1
Column: 1742-4682-9-44.nxml--Gene
Caption: study are all publically available from NCBI; the sequence references are given in Table **1**  Gene sequences used in the analysesEGFRLNCaPHYAL1ALDOAPTPN3NBL1BLCAPPRKASTEAP2MAGED2FOLR1EWSR1SHARPINNUDCD1PMEPA1CTAGE5IRAK3PLS3PRAMETNFSF13ENOX2UQCCALOX15BTACSTD2RAET1EMAGEB1CSF1CKAP2MUC1TMPRSS3FOLR2BYF3TPBGEMP2TGM6NBR1CALM2NRG1SYTL2BCAP31ILKLIMS1CHST4EBAG9NACAOCIAD1

Paper: PMC3503577
